Source: Rummagene, which extracts columns of genes from supplementary tables. Genes are given as human symbols even where the study used another organism, and not in the table's order.

Genes (7): MSLN CD276 PROM1 MUC1 EPCAM ERBB2 EGFR
Column: 10620_2024_Article_8774.nxml-Table_5-Antigen

Paper: PMC11919954
